Paper: PMC13655263
Source: Rummagene, which extracts columns of genes from supplementary tables. Genes are given as human symbols even where the study used another organism, and not in the table's order.

Column: ADVS-9999-e78205-s002.docx-1-Antibodies
Genes (13): MFN2 MT-CO2 RUNX2 NDUFB8 HK2 LDHA UQCRC2 PKM BGLAP SDHB CTSK OPA1 COL1A1
